Gene lists read by software from the paper's tables and supplementary files (Rummagene). Names were converted to human gene symbols, whatever the organism studied; row order is not kept.

Genes (770): ABL1, ACAD9, ACVR1B, ACVR1C, ACVR2A, AFDN, AGK, AKT1, AKT2, AKT3, ALK, ALKBH2, ALKBH3, AMER1, AMH, AMMECR1L, ANGPT1, APC, APH1B, AR, ARID1A, ARID1B, ARID2, ARMH3, ARNT2, ASXL1, ATM, ATR, ATRX, AXIN1, AXIN2, B2M, BAD, BAIAP3, BAMBI, BAP1, BAX, BCL2, BCL2A1, BCL2L1, BCOR, BDNF, BID, BIRC3, BIRC7, BMP2, BMP4, BMP5, BMP6, BMP7, BMP8A, BMPR1B, BNIP3, BRAF, BRCA1, BRCA2, BRIP1, CACNA1C, CACNA1D, CACNA1E, CACNA1G, CACNA1H, CACNA2D1, CACNA2D2, CACNA2D3, CACNA2D4, CACNB2, CACNB3, CACNB4, CACNG1, CACNG4, CACNG6, CALML3, CALML5, CALML6, CAMK2B, CAPN2, CARD11, CASP10, CASP12, CASP3, CASP7, CASP8, CASP9, CBL, CBLC, CC2D1B, CCNA1, CCNA2, CCNB1, CCNB3, CCND1, CCND2, CCND3, CCNE1, CCNE2, CCNO, CCR7, CD14, CD19, CD40, CDC14A, CDC14B, CDC25A, CDC25B, CDC25C, CDC6, CDC7, CDH1, CDK2, CDK4, CDK6, CDKN1A, CDKN1B, CDKN1C, CDKN2A, CDKN2B, CDKN2C, CDKN2D, CEBPA, CEBPE, CHAD, CHEK1, CHEK2, CHUK, CIC, CLCF1, CNOT10, CNOT4, CNTFR, COG7, COL11A1, COL11A2, COL1A1, COL1A2, COL24A1, COL27A1, COL2A1, COL3A1, COL4A3, COL4A4, COL4A5, COL4A6, COL5A1, COL5A2, COL6A6, COMP, CREB3L1, CREB3L3, CREB3L4, CREB5, CREBBP, CRLF2, CSF1R, CSF2, CSF3, CSF3R, CTNNB1, CUL1, CXCL8, CXXC4, CYLD, DAXX, DDB2, DDIT3, DDIT4, DDX50, DHX16, DKK1, DKK2, DKK4, DLL1, DLL3, DLL4, DNAJC14, DNMT1, DNMT3A, DTX1, DTX3, DTX4, DUSP10, DUSP2, DUSP4, DUSP5, DUSP6, DUSP8, E2F1, E2F5, EDC3, EFNA1, EFNA2, EFNA3, EFNA5, EGF, EGFR, EIF2B4, EIF4EBP1, ENDOG, EP300, EPHA2, EPO, EPOR, ERBB2, ERCC2, ERCC3, ERCC6, ETS2, ETV1, ETV4, ETV7, EYA1, EZH2, FAAP24, FANCA, FANCB, FANCC, FANCE, FANCF, FANCG, FANCL, FAS, FASLG, FBXW7, FCF1, FEN1, FGF1, FGF10, FGF11, FGF12, FGF13, FGF14, FGF16, FGF17, FGF18, FGF19, FGF2, FGF20, FGF21, FGF22, FGF23, FGF3, FGF4, FGF5, FGF6, FGF7, FGF8, FGF9, FGFR1, FGFR2, FGFR3, FGFR4, FLNA, FLNC, FLT1, FLT3, FN1, FOS, FOSL1, FOXL2, FOXO4, FST, FUBP1, FUT8, FZD10, FZD2, FZD3, FZD7, FZD8, FZD9, GADD45A, GADD45B, GADD45G, GAS1, GATA1, GATA2, GATA3, GDF6, GHR, GLI1, GLI3, GNA11, GNAQ, GNAS, GNG12, GNG4, GNG7, GNGT1, GPATCH3, GPC4, GRB2, GRIA3, GRIN1, GRIN2A, GRIN2B, GSK3B, GTF2H3, GZMB, H2AX, H3-3A, H3-5, H3C10, H3C2, H3C8, HDAC1, HDAC10, HDAC11, HDAC2, HDAC3, HDAC4, HDAC5, HDAC6, HELLS, HES1, HES5, HGF, HHEX, HHIP, HMGA1, HMGA2, HNF1A, HOXA10, HOXA11, HOXA9, HPGD, HRAS, HSP90B1, HSPA1A, HSPA2, HSPA6, HSPB1, IBSP, ID1, ID2, ID4, IDH1, IDH2, IFNA17, IFNA2, IFNA7, IFNG, IGF1, IGF1R, IGFBP3, IKBKB, IKBKG, IL10, IL11, IL11RA, IL12A, IL12B, IL12RB2, IL13, IL13RA2, IL15, IL19, IL1A, IL1B, IL1R1, IL1R2, IL1RAP, IL20RA, IL20RB, IL22RA1, IL22RA2, IL23A, IL23R, IL24, IL2RA, IL2RB, IL3, IL3RA, IL5RA, IL6, IL6R, IL7, IL7R, INHBA, INHBB, IRAK2, IRAK3, IRS1, ITGA2, ITGA3, ITGA6, ITGA7, ITGA8, ITGA9, ITGB3, ITGB4, ITGB6, ITGB7, ITGB8, JAG1, JAG2, JAK1, JAK2, JAK3, JUN, KAT2B, KDM5C, KDM6A, KIT, KITLG, KLF4, KMT2C, KMT2D, KRAS, LAMA1, LAMA3, LAMA5, LAMB3, LAMB4, LAMC2, LAMC3, LAT, LEF1, LEFTY1, LEFTY2, LEP, LEPR, LFNG, LIF, LIFR, LIG4, LRP2, LTBP1, MAD2L2, MAML2, MAP2K1, MAP2K2, MAP2K4, MAP2K6, MAP3K1, MAP3K12, MAP3K13, MAP3K14, MAP3K20, MAP3K5, MAP3K8, MAPK1, MAPK10, MAPK12, MAPK3, MAPK8, MAPK8IP1, MAPK8IP2, MAPK9, MAPT, MCM2, MCM4, MCM5, MCM7, MDC1, MDM2, MECOM, MED12, MEN1, MET, MFNG, MGMT, MLF1, MLH1, MLLT3, MMP3, MMP7, MMP9, MNAT1, MPL, MPO, MRM2, MRPS5, MSH2, MSH6, MTMR14, MTOR, MUTYH, MYB, MYC, MYCN, MYD88, NASP, NBN, NCOR1, NF1, NF2, NFATC1, NFE2L2, NFKB1, NFKBIA, NFKBIZ, NGF, NGFR, NKD1, NODAL, NOG, NOL7, NOS3, NOTCH1, NOTCH2, NOTCH3, NPM1, NPM2, NR4A1, NR4A3, NRAS, NSD1, NSD2, NSD3, NTF3, NTHL1, NTRK1, NTRK2, NUBP1, NUMBL, NUPR1, OSM, PAK3, PAK5, PAX3, PAX5, PAX8, PBRM1, PBX1, PBX3, PCK1, PCNA, PDGFA, PDGFB, PDGFC, PDGFD, PDGFRA, PDGFRB, PGF, PHF6, PIAS1, PIK3CA, PIK3CB, PIK3CD, PIK3CG, PIK3R1, PIK3R2, PIK3R3, PIK3R4, PIK3R5, PIM1, PITX2, PKMYT1, PLA1A, PLA2G10, PLA2G2A, PLA2G3, PLA2G4A, PLA2G4C, PLA2G4E, PLA2G4F, PLA2G5, PLAT, PLAU, PLCB1, PLCB4, PLCE1, PLCG2, PLD1, PML, POLB, POLD1, POLD4, POLE2, POLR2D, POLR2H, POLR2J, PPARG, PPARGC1A, PPP2CB, PPP2R1A, PPP2R2B, PPP2R2C, PPP3CA, PPP3CB, PPP3CC, PPP3R1, PPP3R2, PRDM1, PRKAA2, PRKACA, PRKACB, PRKACG, PRKAR1B, PRKAR2A, PRKAR2B, PRKCA, PRKCB, PRKCG, PRKDC, PRKX, PRL, PRLR, PRMT8, PROM1, PRPF38A, PTCH1, PTCRA, PTEN, PTPN11, PTPN5, PTPRR, PTTG2, RAC1, RAC2, RAC3, RAD21, RAD50, RAD51, RAD52, RAF1, RASA4, RASAL1, RASGRF1, RASGRF2, RASGRP1, RASGRP2, RB1, RBM45, RBX1, RELA, RELN, RET, RFC3, RFC4, RHOA, RIN1, RNF43, RPA3, RPS27A, RPS6KA5, RPS6KA6, RRAS2, RUNX1, RUNX1T1, RXRG, SAP130, SETBP1, SETD2, SF3A3, SF3B1, SFN, SFRP1, SFRP2, SFRP4, SGK2, SHC1, SHC2, SHC3, SHC4, SIN3A, SIRT4, SIX1, SKP1, SKP2, SLC4A1AP, SMAD2, SMAD3, SMAD4, SMAD9, SMARCA4, SMARCB1, SMC1A, SMC1B, SMC3, SMO, SOCS1, SOCS2, SOCS3, SOS1, SOS2, SOST, SOX17, SOX9, SP1, SPOP, SPP1, SPRY1, SPRY2, SPRY4, SRSF2, SSX1, STAG2, STAT1, STAT3, STAT4, STK11, STMN1, SUV39H2, SYK, TBL1XR1, TCF3, TCF7L1, TCL1B, TET2, TFDP1, TGFB1, TGFB2, TGFB3, TGFBR2, THBS1, THBS4, THEM4, TIAM1, TLK2, TLR2, TLR4, TLX1, TMPRSS2, TMUB2, TNC, TNF, TNFAIP3, TNFRSF10A, TNFRSF10B, TNFRSF10C, TNFRSF10D, TNFSF10, TNN, TNR, TP53, TPO, TRAF7, TRIM39, TSC1, TSHR, TSLP, TSPAN7, TTC31, TTK, U2AF1, UBB, UBE2T, USP39, UTY, VEGFA, VEGFC, VEGFD, VHL, VPS33B, WEE1, WIF1, WNT10A, WNT10B, WNT11, WNT16, WNT2, WNT2B, WNT3, WNT4, WNT5A, WNT5B, WNT6, WNT7A, WNT7B, WT1, XPA, XRCC4, ZBTB16, ZBTB32, ZC3H14, ZIC2, ZKSCAN5, ZNF143, ZNF346, ZNF384
Column: 41467_2021_20904_MOESM3_ESM.xlsx-Fig_1-Fig_1a; 41467_2021_20904_MOESM3_ESM.xlsx-Fig_1-Unnamed_3

Paper: PMC7843652
